Gene lists read by software from the paper's tables and supplementary files (Rummagene). Names were converted to human gene symbols, whatever the organism studied; row order is not kept.

Genes (396): IQGAP2, ADAMTS5, DNMT3L, BHMT, HPGD, ANXA3, CXCL14, MTUS1, RAPGEF4, HSPB3, VASH2, PI3, AREG, ALDH2, CDA, SERPINB9, ATP12A, NRCAM, GATM, DOK5, AMIGO2, PCLO, ACOX2, IL33, NDP, CTSV, RGCC, DYNC1I1, PRSS12, CDH3, MSTN, PERP, LY75, DDIT4, ITPR1, HOOK1, PTN, RASGRP1, CCND2, NEFM, COL6A3, ENPP1, FAT4, COL21A1, MT1F, PDZD2, RLBP1, EFHD1, A2M, ACP5, DNMT3B, SLC6A15, GSAP, ARNT2, CDH18, ATP8A2, ADAMTS3, QPCT, CTH, MYO5C, MTUS2, GREM2, SERPINB1, TMSB15A, LIMCH1, AICDA, LCP1, GALNT14, LGI1, NTS, RGS13, RAB38, SERPINB4, COCH, EPCAM, CTSK, CDH1, PALMD, COL15A1, LGSN, HERC5, DNAJC12, SLCO2A1, LIN28A, HSPA2, NFE2L3, SLC38A4, HEY2, MMP9, NPL, SYNE2, AK5, RRAD, UNC5C, TBC1D8, MAN1C1, NANOG, TCIM, ADGRL4, NMNAT2, TNFSF4, COX7A1, KDR, GRAMD2B, KLRC3, TGFBR3, NALF1, NLGN1, GYG2, TSPAN12, CFH, ICAM4, TESC, CNIH3, CD200, LSR, SERPINB2, NEO1, NDNF, AKR1C3, NMI, PDGFD, SEMA3E, SPAG1, PYCARD, PLXDC1, CGA, SELENOP, ABCG2, SATB1, HCK, MYF6, MYLK, FBP1, CP, IFITM1, TMA16, IFI44L, EGR2, RIPPLY3, CDK18, SERPING1, MYOZ3, NR4A2, CTSH, COMP, ESRP1, L1TD1, HS3ST3A1, SLC22A2, NEFH, DLK1, ADGRE2, MT1HL1, SPINT2, RAB15, C6orf15, GCA, ATRNL1, MBNL3, GUCA1A, IMPA2, HPSE, TACSTD2, GCH1, UCP1, CDO1, ARHGAP28, DPPA4, MT1E, HLA-DPB1, MME, PRDM14, PROM1, ABCG1, PLGRKT, MSRB2, FOXL2, CHST2, RASSF2, SCG2, LIN7A, OLFML3, ARHGEF6, SFN, KCNE5, GPM6B, EGLN3, KLF11, LMO2, IL7R, INA, ENPP2, ANGPT1, LY96, DOCK2, CHRNA9, QPRT, SLC47A1, MGAT4C, PPP1R9A, SOX17, RUBCNL, NR0B1, TRH, INSM1, UGT2B28, LUM, KCNS3, SNX10, MMRN2, PTER, S100A14, GPNMB, PDP1, CELF2, SPINK5, TSPAN1, COL11A1, F12, ADIPOQ, GALNT6, S100A2, LAMA2, RNF125, G0S2, MEOX2, NRGN, PRRG4, NRIP3, JAM2, TFAP2C, RADX, KCNJ2, CLGN, S100B, NRN1, MATN3, DSG3, RBM47, FAM169A, ARL4C, DSC2, NIPSNAP3B, PLPPR4, ACTC1, PNMA8A, CRYBA4, PPARGC1A, KCND2, SOCS2, PTPRZ1, SERPINE2, SOSTDC1, LRRN3, SELL, RELN, PITX2, LEFTY1, GPR19, UPP1, FRY, RGS2, C5, PROS1, FZD3, IFI30, DACT1, MGAM, PRKCZ, AGR2, SLC7A7, CD177, PRUNE2, GAL, KYNU, BST2, NCOR2, CACNB2, NMU, RBP1, HEY1, APOE, IGSF3, APOC1, WIF1, H2AC8, BANK1, MT2A, CDCP1, COL16A1, PRR15L, MT1H, LAMC2, CDH9, PRL, CAMK2N1, SSPN, NAP1L2, CYTL1, LAMP5, PF4V1, GLDC, POU5F1B, BMP2, CRIP1, MAF, NEFL, PDE9A, CPM, ASRGL1, JHY, PTPRR, LEFTY2, PPL, ALDH5A1, CEP112, ADA2, CDKN1C, ARAP3, BCL2L14, PIPOX, SORL1, APOBEC3G, GCG, DNA2, BATF3, CXADR, SPX, SNAP25, SHROOM2, FZD5, CSTA, PLAC8, ACSS3, IFIH1, CFI, INHBE, PRKAA2, KCNJ8, SPINT1, GRAMD1C, KCNE4, SLC43A3, AOX1, CPVL, SLIT2, RAB25, CD302, CLEC2B, SLC2A3, PCDH7, THSD7A, HSPA4L, SLC46A3, MOXD1, PLA2G3, EGR3, GNG4, DLX5, PLAC1, DSG1, CES1, STEAP1, MCAM, CD48, FABP3, AGL, CCN5, LIPG, DNAJC22, UBE2L6, CNMD, BHLHE41, KCTD12, PDGFRL, KIT, TNFAIP6, CH25H, NXF3, LPAR4, GDF3, SPARCL1, CDHR1, RYR2, NAIP, BCL11B, IAPP, GRHL2, TRIL, ESRP2, FRZB, BBOX1, CHST15, MXRA5, SFRP1
Column: NIHMS357954-supplement-5.xlsx-Sheet2-Upregulated_in_iDot1L_OSKM
Caption: differentially expressed in shDot1L cells on Day 6 of reprogramming (22 up, 23 down; **Supplementary Table 3**)

Genes (169): SBSPON, ARHGAP26, GFOD1, BTN3A3, CRLF1, GRB10, COBLL1, KCNMA1, SLC12A2, GAP43, SPATS2L, BDNF, PLEKHA6, EXT1, NR2F2, PTHLH, DNMBP, LTBP2, TGFB2, SIX1, MRAS, GLUL, CCDC186, EMP2, IL1B, P2RY1, GNRH1, CD52, TSPO, VEGFD, MAN2B2, PTX3, EMCN, ADGRF1, TXLNG, SPHK1, DNM3, CCL2, ARC, NHERF1, MAB21L2, FOXC1, RAB20, KRT14, HDGFL3, TLCD3A, NNAT, NKX3-2, ASPN, CXCL12, EPB41L3, RAB33A, ALDH1A3, S1PR1, MLLT11, COL10A1, MFAP5, LMO7, FKBP5, BAHCC1, KRT13, KCNC2, NPR3, DAZL, CXCL1, MYH10, PCDHA3, EPS8, MSX2, STMN3, CXCL8, ADGRG6, MGP, CACNA1H, FOSL1, GAB2, DOCK5, SP1, GYPC, ANO1, NSG1, ETNPPL, PTGS2, APLNR, PDE1C, ESM1, EREG, NBL1, GPER1, TIMP2, CXCL3, TTYH1, KCNK1, EBF2, SYBU, CXCL2, SLC20A2, RND1, HOXD1, GFPT2, NEDD4, GRB14, SLC27A3, MN1, DHRS3, SHC3, TBX3, B3GALT2, IRAK4, NPTX1, EHBP1L1, GCNT3, NPPB, PSMB8, SCRN1, MAB21L1, BCAT1, CALCOCO1, PPM1E, RNF208, CHGB, PRRX1, NR2F1, COL9A3, PPP1R17, EFEMP2, SENP7, TRPC4, LXN, VLDLR, MICB, OXTR, ARHGAP29, IGFBP6, FLI1, CRABP2, HHIPL2, CHCHD7, RARB, TBC1D22B, SFRP4, TNNC1, MMP1, DIRAS3, CRYAB, C1orf115, DPYSL3, LIF, NDRG4, S100A7, ZSCAN16, COL4A4, PSTPIP1, FHL1, L2HGDH, CDKN2C, ZFHX3, GATA6, MTX2, EAF2, MICALL2, LTBP3, SALL1, CCL20, IRAK1, GRK5, NR1H4, ARSJ, BMAL2
Column: NIHMS357954-supplement-5.xlsx-Sheet2-Downregulated_in_iDot1L_OSKM
Caption: differentially expressed in shDot1L cells on Day 6 of reprogramming (22 up, 23 down; **Supplementary Table 3**)

Genes (21): NANOG, FGF13, INHBB, LEFTY1, SCG2, PMEPA1, NPPB, UPP1, ARL6IP1, RUNX3, COL11A1, CADM1, CHST15, INHBA, CDO1, LIN28A, POLR1F, LUM, PROM1, LEFTY2, HOXB2
Column: NIHMS357954-supplement-5.xlsx-Sheet2-Upregulated_in_shDot1L_OSKM
Caption: differentially expressed in shDot1L cells on Day 6 of reprogramming (22 up, 23 down; **Supplementary Table 3**)

Genes (23): PLPP3, UPK1B, NMB, GCNT3, FLG, PITPNC1, KRT13, CCDC69, OAZ3, CD52, BIK, SYT2, MFAP5, CLEC3B, PI3, NCF2, VAMP8, KRT19, KCNK1, AQP3, SPINK1, TSPAN1, MGP
Column: NIHMS357954-supplement-5.xlsx-Sheet2-Downregualted_in_shDot1L_OSKM
Caption: differentially expressed in shDot1L cells on Day 6 of reprogramming (22 up, 23 down; **Supplementary Table 3**)

Genes (91): INHBA, CCL8, PMEPA1, TDO2, LEFTY1, SERPINA3, EDN1, PDGFRL, IFIT3, ARL6IP1, ASS1, QPCT, LUM, COL7A1, SLC46A3, BBOF1, TCIM, PLBD1, C1S, SERPINB8, MLPH, NEFH, LRRC32, NPPB, CAVIN2, MATN2, ISG20, PLAAT4, OASL, IGFBP4, CXCL10, VCAM1, SELE, GCG, CES1, RIGI, RUNX3, GDF3, HCK, PTER, PSMB9, NFE2L3, ERAP2, MMP12, IRX5, LIN28A, XAF1, NOX4, CSGALNACT1, COL18A1, CNN1, DSG2, HSD17B6, TLR2, PDGFA, TUBB2B, NANOG, FZD2, NMU, RTP4, IL6, MXRA8, CNMD, GMPR, C3, UPP1, INHBB, BTN3A3, CCL5, CGA, LIF, RSAD2, MX2, ACKR3, CADM1, COL16A1, PTHLH, SLC31A2, DUSP5, OAS1, FHOD3, G0S2, MMP9, MYBL1, BDKRB2, CAVIN3, GBP1, CD9, LRRC15, LAMP5, HERC6
Column: NIHMS357954-supplement-5.xlsx-Sheet2-Upregulated_in_shDot1L_OSM
Caption: differentially expressed in shDot1L cells on Day 6 of reprogramming (22 up, 23 down; **Supplementary Table 3**)

Genes (14): SCN9A, SERPINI1, MAP3K5, SLC16A7, IBSP, TNFRSF11A, SMAD9, SERGEF, LIFR, CTAGE9, NCAM2, PLPPR4, NPTX1, BAHD1
Column: NIHMS357954-supplement-5.xlsx-Sheet2-Downregulated_in_shDot1L_OSM
Caption: differentially expressed in shDot1L cells on Day 6 of reprogramming (22 up, 23 down; **Supplementary Table 3**)

Genes (11): SCG2, CHST15, PROM1, UPP1, LUM, LEFTY2, CDO1, NANOG, LIN28A, LEFTY1, COL11A1
Column: NIHMS357954-supplement-5.xlsx-Common_genes-Commonly_upregulated_in_iDot1L_OSKM_and_shDot1L_OSKM
Caption: differentially expressed in shDot1L cells on Day 6 of reprogramming (22 up, 23 down; **Supplementary Table 3**)

Genes (12): RUNX3, PMEPA1, LUM, INHBA, LEFTY1, NPPB, UPP1, INHBB, LIN28A, ARL6IP1, NANOG, CADM1
Column: NIHMS357954-supplement-5.xlsx-Common_genes-Commonly_upregulated_in_shDot1L_OSKM_and_shDot1L_OSM
Caption: differentially expressed in shDot1L cells on Day 6 of reprogramming (22 up, 23 down; **Supplementary Table 3**)

Genes (5): LIN28A, UPP1, LUM, LEFTY1, NANOG
Column: NIHMS357954-supplement-5.xlsx-Common_genes-Commonly_upregulated_in_shDot1L_OSKM_iDot1L_OSKM_and_shDot1L_OSM
Caption: differentially expressed in shDot1L cells on Day 6 of reprogramming (22 up, 23 down; **Supplementary Table 3**)

Genes (335): KCNMA1, BCL6, PPARD, LOXL2, AFAP1, FASTK, IMPDH1, ITGA5, LGALS3, TES, RNASEH2C, ARSJ, TM9SF1, JMJD8, DLX1, NFIX, LRIG3, FZR1, MICALL2, SLC35F6, BCAR3, SYNC, C2CD2L, EGFR, KCTD21, KDM6B, CDC42EP1, MAB21L2, SLC12A4, PRKCA, MBOAT2, CHD3, CARD19, FZD2, RBMS3, LOXL3, BCKDK, BLID, ATP6V0D1, UBXN6, SPHK1, LOXL1, ATP8B1, EPHA5, LETM1, RNF217, TICAM1, PRKACA, RGS3, CAPN2, RNF19A, SDC2, P3H4, VPS37B, PAF1, COL6A1, MVP, AHNAK, MGAT4B, ITGA3, SCYL1, AHR, MCTS2, MTFR1L, MAP7D1, MICA, STK17A, RHOB, MLPH, SELENOM, EHD1, ARHGEF1, COL1A1, PCDHGC4, WHR1, MEIS2, COL4A2, SIRPA, DIP2C, IFFO2, NR3C1, FBXL14, TBL2, THAP3, TMEM123, PFKL, GMPPB, ANKRD13A, RAB11FIP5, ZNF584, PDE4DIP, CNTROB, FSCN1, DUSP7, CDCA8, ELOVL1, LPP, ZNF583, MBNL1, PLOD3, KCNG1, MRC2, PLAU, ITGAV, MN1, RUSC2, WNK4, TUBB3, MICAL2, BDNF, RARA, MAML2, CYTH3, ARHGAP29, DXO, STARD13, ANXA6, RGMB, ASAP2, CAVIN1, SORBS3, MAB21L1, SLC16A3, PALLD, ABR, TAGLN2, CENPB, TTPAL, EVA1A, KDELR3, PRSS23, PDE1C, GABARAPL2, RNF152, SYNJ2, SHB, SAMD4A, PLOD1, FAM89B, FOXK1, DKK3, FRMD6, ZNRD2, LGALS1, CDH11, ETS1, IER5, TRAPPC3, FGF5, ADAM19, PLEC, TGFBI, MMP2, MACROH2A1, EDEM1, TMED9, ARHGDIA, SERPINE1, BTBD19, ECE1, RHOC, PYCR1, PLEKHA2, THBS2, TGFB1I1, FBXW5, NPRL2, TACC1, VIM, GALNT10, TMEM179B, COL4A1, VGLL3, EHD2, ST3GAL1, TNS2, LMF2, S100A11, HEG1, TUFT1, CCDC80, INHBA, TNS1, ATRN, P4HA2, ERCC6, PLK3, TRIOBP, CYB561D2, LARP6, TMEM263, EVC, PRPF18, FBN1, XPNPEP1, USP4, RGS4, B4GALT1, UAP1, MFSD12, MOGS, CD44, ZDHHC8, SYDE1, TGFB1, CAPN7, ARHGAP10, TSPAN5, AGAP3, TNRC18, LIF, PLOD2, SGK1, PIGP, NCOA4, SEMA7A, KCTD11, SLC39A13, GSTO1, ENG, ITPRIPL2, CSRP1, NEK6, CCDC142, USP35, PALM2AKAP2, NAV1, DLC1, REEP4, NFIC, SIX1, BGN, S100A6, TPM4, TRAPPC1, NECAP2, ANXA11, AMPD2, IFT20, COL5A1, NRIP1, TGFB2, SNAI2, TTC3, FAM114A1, BNIP3, MUS81, COL5A2, NEK7, DOK1, RGS10, GPSM1, ASXL1, HPS6, CC2D1B, ZEB1, SNAI1, LMNA, AKT1, NRP1, SHISA2, ZSWIM8, LAMB2, SDCCAG8, MAVS, RPS6KA4, NT5E, CD248, PDGFRB, AMIGO2, COL1A2, AP1M1, CAV1, GIT2, HYI, GLTP, PLXND1, PPP1R13L, PSMD9, STK16, PRSS53, SMAD3, TBC1D2, PPP1R18, MMP14, SH3BGRL3, EDIL3, BAHCC1, GREM1, PPP1R9B, DDR2, DNAAF9, BCAT1, TBC1D9B, PHC2, FHL2, MICALL1, ARL4D, RIPOR1, MAFF, FLNC, SUFU, BCS1L, SEC14L2, YIF1A, PPP1CA, MLXIP, DOCK5, CNP, NR2F2, S100A16, LOX, TMOD3, TMBIM1, TSPO, PPIB, ANKRD13D, JRKL, INPP5A, CDK6, ITGA11, CD59, CREB3L1, LIN37, LZTR1, NGF, PRRX1, SCO2, RELT, ZNF276, C1orf198, THAP7, ZFHX3, IGFBP4, SLC35C1
Column: NIHMS357954-supplement-6.xlsx-Fib-specific_K79me2_genes-Fibroblast_specific_K79me2_genes
Caption: in epithelial cell adhesion such as CDH1 (280 genes; Supplementary Fig. 17a, b and **Supplementary Table 4**)

Genes (237): FAM20A, MYLIP, GABRB3, DLG3, ACACA, USP44, TMEFF1, PTCH1, ZNF462, ZFHX2, FZD5, ADCY2, MAD2L1, CLDN6, DAG1, PHC1, SMO, SYT6, FANCL, RCOR2, LRAT, EGLN3, ZBTB24, CHKA, FAM169A, TUBB2B, SREBF2, ATXN3, ZNF90, SYN3, ZIC3, MCM5, SKIL, PBX1, INAVA, DDIAS, TMEM97, UBE2T, STX6, CDCA7, SPINT2, LSR, POLA1, C6orf132, YES1, TRIM24, TOX, DNMT3B, F11R, MCM10, GALNT17, PCDH1, TEAD4, CENPU, BAHD1, COX7B, MRPS28, TXLNG, POLD1, WRN, ANKRD28, OTX2, FGFR2, MSH6, CACHD1, RERE, RABGAP1L, SLC37A3, PTPN4, KIAA1958, LRIG1, FRAS1, LRRC8D, PDE7A, PTAR1, VANGL2, PHACTR2, ZNF670, SCNN1A, MKRN1, ZNF483, C1GALT1, FOXN3, POLR3E, H3-3A, MCCC2, MYCN, TMEM64, UGP2, GDF11, DDX3Y, HDGFL3, GRPR, LOC728743, MFGE8, PDPN, CXADR, EZR, AFF1, ACVR2B, CD200, AASS, ZNF577, TRIM71, NANOG, ZNF273, ITSN1, ATP9B, CAAP1, SLC19A2, ARID3B, CHEK1, MAP7, RIMKLB, RUNX1T1, CA14, SNN, KCNG3, STMN1, FOXO1, NONO, SBK1, INPP4A, SIN3A, ZNF219, ARHGAP42, TBC1D15, INPP5F, KCNT2, SERINC5, SGO1, GGPS1, IFITM1, L1TD1, ZNF732, USP28, SLC29A1, SOX2, ZNF589, DNMT3A, LIN28A, ESRP1, SIRT1, SPRY1, ZNF738, ZNF850, RMI2, CRIPTO, GCNT2, MED14, VASH2, SALL1, ZBTB44, SUZ12, C1orf21, FRAT2, ALDH7A1, PLPP1, CECR2, LARGE1, PELI1, DSCC1, ZNF331, POU5F1, USP25, RBPMS2, GULP1, ATF7IP, FANCI, FGD4, SEMA4C, ZFP42, FOXA3, MCM2, SOX13, CERS4, NSD1, ZNF397, HELLS, PARD6B, GALNT3, CYRIB, GPR176, RTKN, AFDN, LAPTM4B, SALL2, ZIC2, SEPHS1, ZFAND6, DPPA4, SOX4, NEDD4L, KCNN2, UNK, SPINT1, CYP26A1, PPARGC1B, PIM2, SFRP2, DZIP3, NOPCHAP1, PTPRZ1, HSD17B4, DIAPH3, TIMM8A, ZNF253, B3GNT2, SESN3, MAD2L2, RGMA, FAM13A, DEPDC1B, ZNF682, NET1, PCNX2, MGST1, CYP2S1, ZNF532, R3HDM1, NDC1, EPC2, TENT5B, PRDM14, PCDH18, VRTN, MTA3, ZNF93, NES, SEMA6A, RESF1, SPATS2L, NOTCH3, PLXNB1, CEMIP2, DSG2, AP1S2
Column: NIHMS357954-supplement-6.xlsx-ES-specific_K79me2_genes-ES-specific_K79me2_genes
Caption: in epithelial cell adhesion such as CDH1 (280 genes; Supplementary Fig. 17a, b and **Supplementary Table 4**)

Genes (127): EIF4A1, GBA2, EEF2, PANK2, ARFGAP1, SLIRP, HDLBP, MAT2A, SAFB, RPL21, RHOA, RPL23, SF3A2, GNL3, EIF2S2, RPS15A, PES1, ALKBH1, UBAP2L, SF1, DBN1, LDB1, PPP2R2A, ATN1, DDB1, PDAP1, RNF114, ZNF460, PGAM1, RPL18A, LTAP1, HK1, RAB7A, RPL10A, ATP6V1G1, PMM2, RBM26, UBE2V1, RPS18, PUF60, RBM12, ZNF384, C6orf62, NOP56, ZNF551, ADAR, ZNF217, ELP2, CCT7, RTN4, RPL35, EGLN2, SRSF1, RPS2, KIN, CLPTM1, PPP1R15B, RPS8, DYNC1LI2, CCT5, SF3B1, RPL5, RPL4, SLC1A5, MRPL21, RPL8, BCAR1, RPL12, ARPC5L, RPL22, EIF4A2, TMX2, ATP5F1B, RBM14, KCTD10, ZNF134, ZBED6, ATP5F1C, RPS9, ETF1, FLNB, NOL10, EEF1D, GTPBP4, RACK1, COA4, EMC1, CSNK1A1, SEC61G, RNF4, UBR4, RPL11, POMP, KANSL1, STRN4, DPM1, TRIM28, RPL18, MRTO4, COPA, EWSR1, TRAF7, RPS14, RPL32, SAFB2, CPNE1, PHRF1, RPL13A, BCCIP, MSL2, RARS2, ARF1, DIDO1, BRD4, SYNCRIP, RPS3, CAPZA1, EIF4G1, MYL12B, IARS1, PPRC1, EIF5A, BRD1, GGA3, POLR1C, NUDT21, RBM14-RBM4
Column: NIHMS357954-supplement-6.xlsx-K79me2_genes_in_Both-Genes_marked_with_K79me2_in_both_Fibroblasts_and_ES_cells
Caption: in epithelial cell adhesion such as CDH1 (280 genes; Supplementary Fig. 17a, b and **Supplementary Table 4**)

Genes (295): LITAF, NR2F2, TSPAN5, SELENOM, SYNGAP1, ROR1, CHPF, MYBL1, LOXL2, CHAC1, IQCN, CALD1, FRMD6, PAPPA, SGIP1, GLTP, LIMA1, RASSF8, EPHB2, PXK, P4HA2, VEPH1, CCBE1, TPM1, LARP6, GLIPR1, PRAG1, TGM2, WNT5B, STARD4, SLC16A3, TGFBR1, SH3RF3, LGALS1, MYL9, ANKRD1, BDNF, TGFB2, BNIP3, F2RL2, PLAU, ZNF71, SNAI2, MEAK7, PDCD1LG2, ENO2, PTPRF, SGCB, PDGFRB, LPIN2, SDC3, POSTN, RAB33B, CAPG, BLID, BGN, LRRC32, PRKCA, IGFBP4, APPL2, ERRFI1, ATP2B4, SPOCK1, SERPINE1, RAI14, COL1A1, GDF5, NUAK2, NTAN1, EREG, RNF152, P3H2, NID2, CARD10, ZNF112, PHLDB2, TMEM204, PTPRB, RFLNB, ZNF568, PDK1, CAV1, AMIGO2, IL6, NRXN3, INSYN2B, PLEKHA2, APBB2, ADCY6, PRSS23, TRIM62, ACTG2, NIPSNAP2, MYC, SPRYD3, FHL2, SLC8A1, CSRP2, PDXDC1, OXTR, ATP8B1, SEC14L2, ITGA3, KRT8, ZSCAN9, RRAS, IDH2, ASPH, TICAM2, CD274, C1orf198, AK4, ASNS, ADAMTS12, SHISA2, PGBD3, JDP2, PPP2R5B, TGFB1I1, RNF19A, SYNC, NMT2, FZD2, NEK6, SLC2A10, NEXN, SMAP2, LPP, BCAP29, FADS3, LMO7, SEMA5A, CDH13, ALDH1L2, TNC, MSANTD3-TMEFF1, KATNAL1, AKAP12, BCL6, ASL, A1BG, AKT3, DNAAF9, MICAL2, HYI, KLF12, CYB5R3, BICC1, TCF7L1, THBS1, PTX3, TNS1, PLS3, DNASE1L1, ABHD4, KCTD7, EMP3, SEC22C, PDE1C, ANXA6, WSB2, ATP5MGL, NAV1, FGF5, SIRPA, RGS3, RGS4, PDLIM5, LMOD1, WNK4, THBS2, ARHGAP35, COMMD7, IGIP, DOK1, EFEMP2, EFS, KIFC3, PTGS1, DLC1, INHBA, KDELR3, GAS6, VGLL3, PGM1, ZNF699, LIF, RCN1, SLC12A4, TBC1D2, PRELID2, NDRG1, APCDD1L, ZC3HAV1L, PYCR1, GLIS3, CCDC80, TANC2, AJUBA, ZHX3, STARD13, INSIG2, EVA1A, TCEAL9, ABR, MAGED2, TPM4, SLC1A1, RASA2, ZNF470, IGFBP7, NREP, ZNF583, FHL1, COL1A2, RCAN1, CPA4, RUSC2, PCK2, ST6GAL2, CDIP1, TRPC4, YY1AP1, PARVA, GREM1, LOXL3, FLNA, SP140L, NTM, CREB3L1, LIMS1, PALM2AKAP2, TMEM237, RPS6KA2, FILIP1L, TRIB3, MB21D2, ARHGEF28, BNC2, CAV2, SCUBE3, PLEKHA1, TTC7B, SMTN, SLC1A4, MLPH, TMEM106A, KLF2, MSRB3, MNMIP1, RCN3, SLC25A24, PPP1R13L, DOCK10, MOB3A, FAM114A1, SENP8, NPAS2, MEST, NT5E, SESN2, HBEGF, SMARCD3, ZNF329, PRR16, TRAF5, ITGA11, GLRX, PANX1, TAGLN, SH3BP2, EDN1, PPP1R3B, AXL, TMEM95, ARL4C, RIC1, PRKD3, LRRC17, PLIN2, FN1, PFKFB4, DOP1B, TNFAIP3, PIAS3, TMEM92, FAM43A, CSRP1, PCDHGC5, FBLIM1, NGF, PRSS53, ANKRD28, PDLIM1, COL3A1
Column: NIHMS357954-supplement-6.xlsx-Lose_K79me2_upon_OSKM-Genes_that_lose_K79me2_upon_OSKM_1_5-fold_or_more
Caption: in epithelial cell adhesion such as CDH1 (280 genes; Supplementary Fig. 17a, b and **Supplementary Table 4**)

Genes (142): SERF2, DDR2, BHLHE40, SH3BGRL3, CELF1, ZNF292, GGNBP2, RAPH1, FRMD6, UGCG, TUBA1A, SNAI2, FBN1, RAI14, UBE4B, ASPH, MYADM, DAPK3, DSP, CAV1, NEXN, LDHA, S100A11, CFL2, TPM2, DUSP1, TPI1, RSPRY1, TP53, NUDT3, ZBTB4, KRT18, DDX17, SAV1, PCNX4, DNAJB4, PPP1R10, UBTD2, RUSC2, STK17B, ARRDC3, RSF1, SSH1, SLC3A2, TMSB10, DDAH1, CDK17, GLG1, OSBPL8, BCAP31, FBXL5, CREB3L2, COP1, MYL6, COL1A1, SERPINE1, SPIRE1, FHL1, HADHA, KDM3A, SLC1A5, COL1A2, TUBA1B, SPARC, PJA2, FLNA, FOXP1, EID3, COL5A1, DDIT3, PPP1R12A, CDK6, TGFB2, CEP170, FHIP2A, PDLIM5, HIPK3, SMIM14, VGLL3, RGS4, UBN1, NREP, DIPK2A, SPOP, LIMA1, CALD1, GOLGB1, SMAD7, PALLD, VPS54, RAB3GAP1, BIRC2, ANKRD28, QKI, MAGED2, TAGLN, HADHB, KLF7, POSTN, XBP1, DLC1, TPM1, NR2F2, FN1, LGALS1, STARD13, MSANTD3, GREM1, P4HA1, PLOD2, NEK7, CORO1C, DOT1L, EDIL3, PFN2, UBB, CDC42EP1, CLIC1, KLF10, TLN1, LAPTM4A, ILK, DBN1, RNF145, COL3A1, CHD3, WRAP53, GNAI2, FKBP2, RBMS3, KLF6, ZBTB18, ADM, MMP14, PLEC, SERTAD3, UACA, ENAH, ARL6IP5, CREB3, TMEM87A, MAGED1
Column: NIHMS357954-supplement-6.xlsx-Lose_K79me2_upon_OSKM_and_iDot1-Genes_that_lose_K79me2_upon_OSKM_8-fold_or_more_in_the_presence_of_iDot1L
Caption: in epithelial cell adhesion such as CDH1 (280 genes; Supplementary Fig. 17a, b and **Supplementary Table 4**)

Paper: PMC3501145
